Gene lists read by software from the paper's tables and supplementary files (Rummagene). Names were converted to human gene symbols, whatever the organism studied; row order is not kept.

Genes (52): ABCA7, ABCG1, ABI3, ACE, AKAP9, APOE, APP, BIN1, C1QTNF4, CASP8, CASS4, CD2AP, CD33, CLU, COBL, CR1, ECHDC3, EPHA1, GALNT7, HLA-DRB5, INPP5D, KCNMB2, LMX1B, MAPT, MEF2C, MS4A4A, MS4A6A, NCR2, OSTN, PDGFRL, PFDN1, PICALM, PILRA, PLCG2, PLD3, PLD4, PLXNA4, PSEN1, PSEN2, PTK2B, SLC10A2, SORCS1, SORCS2, SORCS3, SORL1, TP53INP1, TPBG, TREM2, TRIP4, UNC5C, ZCWPW1, ZNF804B
Column: 13195_2020_Article_674.nxml--Gene
Caption: significant evidence for two novel AD-related genes including EPS8 (FDR p = 8.77 × 10−**3**)  Top-ranked genes based on the combined GWAS and network score. Genes are listed only if the phenotype induced by knockdown in flies is AD-related based on evidence of defective memory (DM), defective aging (DA), oxidative stress (OS), or premature agingGWASEPS8HSPA2ADAM10HSPA6CAMK2AHDAC1MAPK10CATFXR1CD164HSPB1FBXW7DAGLBNFE2L3MAFBITGAXSETBP1ACHEITGAMITPR1HBBPLK3TRIB3RCAN1GABARAPNIPBLGPD1GRIN2AITPKADNM1PGCCIDECTXNRD2BZW2CBX3PCNA

Genes (36): ACHE, ADAM10, BZW2, CAMK2A, CAT, CBX3, CD164, CIDEC, DAGLB, DNM1, EPS8, FBXW7, FXR1, GABARAP, GPD1, GRIN2A, HBB, HDAC1, HSPA2, HSPA6, HSPB1, ITGAM, ITGAX, ITPKA, ITPR1, MAFB, MAPK10, NFE2L3, NIPBL, PCNA, PGC, PLK3, RCAN1, SETBP1, TRIB3, TXNRD2
Column: 13195_2020_Article_674.nxml--Gene_name

Paper: PMC7469336
